Paper: PMC6489529
Source: Rummagene, which extracts columns of genes from supplementary tables. Genes are given as human symbols even where the study used another organism, and not in the table's order.

Column: medscimonit-25-2959.nxml--Aberrated_genes
Caption: aberrations occurred in those 70 ccRCC patients stratified by TMB values are presented in **Table 2**  The percentages of genomic aberrations stratified by TMB values in cohort 2ABCB1UGT1A1VHLERBB2TP53FGFR3METPIK3CACCND1CTNNB1POLEEGFRFGFR1PTENTSC2AKT2BRAC1BTG1CFTRFGFR2NSDNTRK1PAX5PRKD1SETD2SGK1GSK3BSTK11KRASALK EML4FBXW7MK-1775CYP17A1
Genes (30): ABCB1, AKT2, BTG1, CCND1, CFTR, CTNNB1, CYP17A1, EGFR, ERBB2, FBXW7, FGFR1, FGFR2, FGFR3, GSK3B, KRAS, MET, NTRK1, PAX5, PIK3CA, POLE, PRKD1, PTEN, SETD2, SGK1, SLC17A5, STK11, TP53, TSC2, UGT1A1, VHL
